Source: Rummagene, which extracts columns of genes from supplementary tables. Genes are given as human symbols even where the study used another organism, and not in the table's order.

Genes (24): ALDH18A1 CAMK2D CAV1 CCNL1 FAT1 FERMT2 FGFR1 FRMD4B KRTCAP2 LRCH1 MED13L MEIS1 MICU2 MYBPHL MYOCD OBSCN PAM PDZRN3 PHLDB2 SCN10A SENP2 SH3PXD2A SKI TMEM182
Column: 41467_2018_4766_MOESM7_ESM.xlsx-Sheet1-Unnamed_3
Caption: gene expression in cardiac left atrial appendage (LAA) tissue (n = 230) (Supplementary Data **5**)  Supplementary Data 5

Genes (7): BNIP1 FGFR1 GBA1 IBA57 RNF187 SLC67A2 THBS3
Column: 41467_2018_4766_MOESM7_ESM.xlsx-Sheet1-Unnamed_10
Caption: gene expression in cardiac left atrial appendage (LAA) tissue (n = 230) (Supplementary Data **5**)  Supplementary Data 5

Genes (18): ABHD10 ADAM15 BNIP1 CAMK2D CCNL1 CREBRF ENTPD1 ERO1A FAAP20 FRMD4B H2AC25 MICU2 PAM RNF187 SENP2 SH3PXD2A SLC67A2 THBS3
Column: 41467_2018_4766_MOESM7_ESM.xlsx-Sheet1-Unnamed_12
Caption: gene expression in cardiac left atrial appendage (LAA) tissue (n = 230) (Supplementary Data **5**)  Supplementary Data 5

Genes (46): ALDH18A1 ARHGAP24 CAMK2D CAV1 CCDC141 CCNL1 EOMES EPS15 FAT1 FERMT2 FGFR1 FIGN FRMD4B HERPUD2 ID2 IL25 KRTCAP2 LRCH1 MED13L MEIS1 MICU2 MKLN1 MYBPHL MYH6 MYOCD NAV2 OBSCN PAM PDZRN3 PHLDB2 SCN10A SCN5A SENP2 SH3PXD2A SKI SORBS1 STN1 TBX20 TBX3 TBX5 TLE3 TMEM182 TTN WNT11 XPO4 ZFPM2
Column: 41467_2018_4766_MOESM10_ESM.xlsx-Sheet1-Unnamed_4; 41467_2018_4766_MOESM6_ESM.xlsx-Sheet1-Unnamed_4
Caption: were also associated with at least one of the other electrical phenotypes (Supplementary Data **8**)  Supplementary Data 8

Genes (55): ACHE AOPEP B3GNT7 CAND2 CASQ2 CCDC141 CD34 CD46 CDKN1A CEP68 CHRM2 CPNE8 CRIM1 DKK1 EXOG FADS1 FLRT2 FNDC3B GJA1 GNB4 GNG11 GOSR2 HCN4 IGFBP3 KCNJ5 KCNN2 KCNN3 KIAA1755 KLF12 MYH6 NEURL1 NFIA NGDN NKX2-5 PITX2 PRKCA PRRX1 RFX4 SCN10A SCN5A SETBP1 SH3PXD2A SIPA1L1 SLC12A9 SLC35F1 SYNE2 SYNPO2L SYT10 TBX20 TBX3 TBX5 TFPI UFSP1 VTI1A ZFHX3
Column: 41467_2018_4766_MOESM11_ESM.xlsx-Sheet1-Unnamed_3
Caption: previously identified QRS loci were at least nominally associated with PR interval (Supplementary Data **9**)  Supplementary Data 9

Genes (22): ALDH18A1 CAMK2D CAV1 CCNL1 FAT1 FERMT2 ID2 KRTCAP2 LRCH1 MED13L MEIS1 MKLN1 MYBPHL MYH6 MYOCD OBSCN PDZRN3 SCN10A SENP2 SH3PXD2A SKI TMEM182
Column: 41467_2018_4766_MOESM8_ESM.xlsx-Sheet1-Unnamed_13
Caption: regarding the candidate gene that may play a role in atrial conduction (Supplementary Data **6**)  Supplementary Data 6

Genes (6): CDH13 FOXP1 KLHL38 PPARGC1A SLC25A26 SLC35F1
Column: 41467_2018_4766_MOESM1_ESM.docx-0-Unnamed_7; 41467_2018_4766_MOESM1_ESM.docx-0-Unnamed_8
Caption: meta-analyzed ~2.7 million SNPs from GWAS data on 92,340 individuals of European ancestry from 3**1**  Supplementary Information

Paper: PMC6060178
